Paper: PMC3763400
Source: Rummagene, which extracts columns of genes from supplementary tables. Genes are given as human symbols even where the study used another organism, and not in the table's order.

Column: cancers-03-03856.nxml--Cytokine
Caption: to act on many different cell types to mediate diverse and sometimes opposing effects (**Table 1**)  General features of cytokinesGM-CSFIL-1IL-2IL-3IL-4IL-5IL-6IL-7IL-8IL-10IL-12IL-15IL-18IL-21IL-23IFN-αIFN-γTGF-βTNF- α
Genes (10): IL6, IL4, IL7, IL2, IL5, IL10, IL15, IL1B, IL18, IL3
